Paper: PMC7195462
Gene lists read by software from the paper's tables and supplementary files (Rummagene). Names were converted to human gene symbols, whatever the organism studied; row order is not kept.

Column: 41467_2020_15915_MOESM4_ESM.xlsx-Human_0h_vs_24h-Unnamed_4
Caption: The first differences observed in human vs. moue SC reprograming (Figs. **1**)  Dataset 1
Genes (372): OSMR NAIP SDC4 AGO2 CKS2 SMC5 TXNIP ATP1A1 NFIL3 MMP10 EIF2AK3 TNFAIP6 CLCF1 UFM1 TRAF1 SLC7A11 RIPK2 CD44 FEM1C YES1 PPTC7 PPP1R15A ADM HIVEP2 UTP4 GADD45G MTHFD2 PIM1 RPF2 LDHA PTX3 GABPB1 ESM1 DENND5A ODC1 CYCS ARL5B NAMPT IPO7 TAF13 MYO1E MMP1 ETS1 SELE PLN ADH1C SLC7A1 LACTB NABP1 CD163 RND1 ZNF331 BACH1 IL33R STK17A PODN CXCL8 CTSL SMOX DNAJA1 NR4A3 PIGA CCNL1 PHF10 EIF4A3 MAN2A1 ADAMTS4 STC1 CXCL10 P4HA1 CCL2 TXN NOP58 GPR34 ARRDC3 SACS TNFRSF12A UGCG ELL2 EMP1 CDKN1A KCNK1 ALCAM TRIB1 TSPYL2 HLA-DMB TMEM38B TAF4B CXCL5 WARS1 LUC7L HES1 BTG3 ZNF460 F8A1 GBP1 TNFRSF10B PGAP1 MPEG1 MS4A6A CFB SIRT1 FST RELB PLAUR REL ICAM1 ITGB3 GJA1 BMAL2 CCL8 IL6 COL1A2 DGKH NOLC1 BIRC3 HNRNPAB CXCR4 RGS2 NR4A2 PDPN ZSWIM6 LYZ CTH CXCL3 RNF122 SOCS3 USP12 SERPINE2 APOL2 COQ10B TM4SF1 GADD45A CRISPLD2 TAF1D MAPK6 TCIM TIMP1 CCL20 EZH2 IRF1 BAZ1A CRY1 AMD1 RIOK1 ENO1 A2M USP2 GNL2 SLC2A3 SLC10A6 PTGS2 SRGAP1 FJX1 IVNS1ABP IRAK2 CSF3 BMP2 RND3 VEGFA ERO1B ETV3 OTUD4 HSPA13 MMP19 PELI1 RCAN1 ACSL4 KDM6B GCH1 CEMIP2 CNKSR3 RAP1B RAB8B SLC7A5 USP36 RDH10 SOD2 GBP2 SLC19A2 PARP4 ETS2 SLC4A7 LYVE1 SPRY2 SCML1 ABCA1 NFKB1 INSIG1 MMP3 ERO1A RABGEF1 PPP1R15B CD274 DUSP5 FGF2 SLC9B2 PI3 RASD1 B4GALT5 C1QC FUCA1 RSAD2 MT1X ARG2 CSGALNACT2 HMGCS1 CXCL2 JARID2 GEM GNG5 CH25H UAP1 MEDAG ZNF267 CLEC2B CLMP TMEM158 HSPH1 SLC25A33 MAFF TNFAIP2 ARID5A MYC ABCA10 CSF1R CSRNP1 CSRP2 COL1A1 CD200 HSPA9 ANKRD28 SLC39A14 MT2A BHLHE40 LIF ABTB2 KPNA2 ARC ABCE1 ABL2 TYROBP PANX1 PITPNB FOSL2 SMS ATP1B3 PLXDC2 TACSTD2 ZFAND5 CD74 SDCBP HTRA1 CD55 NFKB2 RYBP ITGA2 PSME4 PFKFB3 INHBA ARL13B KHDRBS3 ZBTB10 BAMBI TAC1 PTPN1 NOSTRIN ITGA8 AIF1 FMO2 RGS16 MRC1 ARFGAP3 TRAF3IP2 HAPLN3 ATF3 SAT1 HIF1A CASP3 DNAJB9 CEBPB PNP DUSP1 RBBP8 AREG IER3 NOCT PROCR SPINK1 ERRFI1 SERPINB2 CEBPD MYO10 OLFML1 TOP1 KITLG RLF HOMER1 GADD45B GFPT2 ALOX5AP GLIS3 CD59 SLC7A2 EDNRB DDX21 EML4 PITPNC1 ARRB2 DNAJC27 PPRC1 NPC1 TIPARP CD83 CX3CL1 SERPINE1 GCLM TMED5 EREG C3orf52 ANGPT1 PTHLH HBEGF SBNO2 XBP1 ZBTB21 ADAMTS1 RNF19B GPRC5A JAM3 F13A1 RAB21 PTP4A1 WTAP TP53BP2 SLC20A1 B4GALT1 UGDH PNPLA8 FNIP2 CCNA1 CD14 SGK1 MT1A RASA4 KDM7A NFKBIA TNFAIP3 TFPI2 THBS1 HMOX1 FHL5 RELA HILPDA ADAMTS9 TLNRD1 FAT1 CYLD FOSL1 CHD1 DYRK3 MAP4K4 TSC22D2 CBLB HSPA5 CYBB LYPD3 LDLR GLA GABARAPL1 ALKAL2 PRDM1
